Paper: PMC9250867
Gene lists read by software from the paper's tables and supplementary files (Rummagene). Names were converted to human gene symbols, whatever the organism studied; row order is not kept.

Column: in-22-e22-s003.xls-DEG_fifth_dataset-Supplementary_Table_3_DEGs_dataset_3
Caption: dataset of COVID-19 patients and biopsied healthy lung tissues from uninfected individuals (Fig. 1C, **Supplementary Table 3**)  Supplementary Table 3DEGs_dataset_3
Genes (713): S100A13, JUND, ZNF385A, XRCC6, YJU2B, ZSCAN18, XAF1, ITPR3, RGL4, SLC30A4, FAM8A1, TNF, WDR37, CIRBP, SH3PXD2B, MAP2K6, SPHK1, SPRED1, FCN1, EXOSC7, RPLP0, SLC66A2, EGFL7, CSF3R, PSENEN, ASL, CCT8, MTHFR, LPAR6, MCAM, CCR1, RNF31, SLC39A8, CYP3A5, SPG7, HSH2D, EGR1, CDC37, STAT4, TPRG1L, PARP9, GRB10, C12orf57, MMP14, HMGN3, CKB, CD38, TMEM154, CMPK2, SLC25A25, IGSF6, EBNA1BP2, RBP4, H2BC5, GPR146, GPR65, ERRFI1, TTL, TACC1, SIRPB1, SIVA1, FCGR3B, ITPKC, SH3BGRL3, CDKN2AIP, GGA2, MRPL11, ANXA2R, SFN, ZC3HAV1, LCP1, LETM1, C3AR1, LGALS9, MYCT1, SEPHS1, STRN4, ALPK1, IDO1, RANGAP1, CFL1, PSTPIP2, ENDOD1, LCP2, PRELID1, DDX42, PXDN, TUBA4A, SP140, H2AC20, GBP4, CMC2, TMBIM1, EIF2B4, XPC, MDC1, MBIP, JUN, HS3ST3A1, LAMP3, TSSC4, BCOR, NOC2L, PIEZO1, PPP6R2, GADD45G, MNDA, CLEC7A, CCND1, DAAM2, SP140L, SULT1A1, SELL, LRIG1, GJA4, RHOH, ACTB, CCNL2, TSPYL2, PDGFRB, MEIS1, NES, C1QBP, CRY2, AQP1, NCF4, SIRAL2, JAK3, NMI, ARRB2, PPP3R1, FFAR2, BCR, GNG5, CXCL11, EIF2B5, FCER1G, MAFG, PODXL, IFIT1, TRAK1, MAFF, BCL2L14, TARP, TNFAIP1, PLLP, NOD1, PSMC5, RAC2, GAPT, EIF4E2, ITPKB, KCNH7, POU2AF1, ADORA2A, MMP25, PPIG, CSTA, NR4A1, LMNB1, GAS6, CD53, ENG, RPSA, CTTN, HBP1, CTCF, STAT1, PPP1R14B, RASD2, KDM1A, INPP5K, CEACAM1, PCID2, PPP1R13B, SKIC2, OAS1, INMT, DLL1, WBP1L, GBP5, AQP9, ADAM15, ATRX, PODN, BTNL9, DTX4, RTP4, DNAJC7, BLCAP, CTDSP2, S100A12, PHLDB1, SGSM3, PIK3AP1, OAS3, CTSE, IFI6, CHI3L1, TGFBR2, PIM2, RNMT, OAS2, ACTR1B, TIMM23, PILRA, PGF, DYNLT1, MMP8, CASP4, CARD16, MICAL1, ZC3H7B, SHFL, ITPA, PPP1R3C, RASA3, LYN, PIK3IP1, GET4, PTCD3, USP19, TNFSF14, CDA, SELENBP1, SNAI1, CLEC4A, SERF2, ENO2, LMNA, SF3A2, CD320, SNX11, TNFSF13B, TFIP11, CXCL16, CYTH1, IFIT2, A2M, TXNDC11, DAPK3, PDE2A, PTMS, ZC3H7A, XAB2, ADNP2, KLHDC3, PYCR2, AIP, ZFAND2B, URB1, REPS2, TMEM255B, GMFG, COXFA4L3, FZD4, MMP10, COL12A1, EIF2AK2, SPARCL1, TRIM22, IL1RN, GATA2, TMEM208, LUZP1, RARRES2, PER1, NR2C2, GBP3, NOP56, RAB8A, TMTC1, GPX2, ST6GALNAC6, CD82, ABTB1, GNLY, MYO9B, PRMT1, BCL2A1, DENND2A, SERPINB9, PDE4B, EOLA2, ARHGEF15, DMBT1, NFKBID, C2CD2, EVI2B, NFATC4, GLT8D1, CEACAM6, UCP2, ZBP1, GPD1L, FUT1, WIPI1, IFI44L, CBX7, SRGN, DOK3, GLRX, TREM1, RP2, TNIP3, SIGLEC7, AMFR, ZCCHC24, P2RY13, SASH1, MADD, PHC2, HERC5, BCL3, TRIM29, MFAP1, LCN10, CDK9, HLA-DRB5, CUL1, CTR9, TRIM38, ATOSB, GBP1, NT5DC2, MARCKS, MARCHF2, H2BC21, CXCL17, METTL3, TCERG1, HERC6, SLC38A5, RAPGEF3, APOBEC3A, IL1R2, RIGI, NEBL, ARHGEF7, TNFSF10, ADAMTS2, LTF, CMTM2, PCDH12, TBX2, CLC, TUBA1A, FPR1, FPR2, CLEC4D, TFPI2, SGSM2, C5AR1, TTC7A, MLXIP, MPHOSPH10, PLEKHO1, TMEM51, HMOX1, SIN3B, KCTD10, XRN1, KLK10, NOTCH4, MPV17, TLE4, PLBD1, AGAP3, KANK2, H2AJ, ELK3, FGR, CD34, CD69, BAP1, MZT2B, GAK, GALNT18, FOS, CLDN5, PTGIS, SAMD9, GLDN, CCL19, UBE2J2, VPS13D, CLEC4E, LY96, CC2D1B, ARL5B, ATP6V0A1, RSAD2, APBB1IP, YPEL3, IFIT3, CHMP1A, IFT43, SERTAD1, FGL2, PSMD2, IFITM1, CANT1, TSR1, EFNB1, STARD10, SLC25A44, AHNAK, KANK3, CCL2, MAT2A, NCAPH2, OLR1, ZNF160, SEMA3F, IFITM3, RBFOX2, CD2BP2, MCTP2, CCL18, CRYAB, LILRB3, TRIM21, CR1, MCF2L, LILRB2, PTK2B, TMEM109, IRF9, MAF1, SPI1, IER2, GCHFR, GNL2, ADCY6, IL2RG, PI4K2B, SPTLC2, MX2, EDC3, HSPB6, UPP1, GRPEL2, AIM2, ILRUN, GCH1, KCNJ2, ROBO3, OASL, HBA2, F2RL3, NDST1, IL1B, SAA1, CAMTA2, ABLIM3, ADCY4, ALPL, HCFC1R1, DIPK2B, SIGLEC5, ARHGDIB, CCL8, HCK, IRF7, SCYL1, FCGR2A, ATG4B, FDCSP, SH3PXD2A, F5, SPSB3, ARAP3, VPS37B, WAS, CACNA1A, TLR1, S100A11, CHFR, FBXO31, FAM32A, PLEKHM2, TSPAN18, DCHS1, MAPKAPK2, USB1, CCN5, PLEK, CCL11, TPP1, MYO1D, TNXB, EPHB4, SYN1, NASP, ARLN, SP110, MX1, ALDH3A1, SMPD4, CHIT1, SLC25A4, LST1, CCN2, EPSTI1, SLC9A1, LILRA1, PXDC1, PRKAB1, CTF1, MMP1, MIER1, DDX60L, SLC39A7, KCNE1, NAP1L4, TNS1, MFNG, CYBB, PHF11, EDC4, ISYNA1, PCGF5, GUCD1, CLEC12A, TPSB2, SERPINA1, LILRA5, MAP4, ITPR1, TUBB4B, TBCD, MICAL3, IFI44, GNG2, ACVRL1, SAMSN1, RASL12, RGS18, PRX, GPR84, GNL1, SMTN, ARRDC2, RRP7A, VSIG10L, CSF2RB, ARHGAP10, FES, CSPG4, ULK3, TASL, MCM7, UBE2L6, CST7, RPL3, LRRC32, SLC25A29, DNAAF1, DLST, S100A8, C1QC, GPATCH2, CEACAM3, HIF3A, TCF21, LRRC47, SIGLEC14, LMBR1L, DAPP1, PELI1, PLEKHM1, CASP5, NDRG2, PGLYRP1, OTUD3, THOC6, FCGR1A, RALBP1, MGLL, PROK2, TBC1D9, RRAD, PRDM2, ALS2CL, CD48, RXRB, LDB1, PRG2, VWF, UTP6, ZNF451, S100P, FARP1, CBX4, S100A9, TCF25, CYP1A1, PLAC8, F8A1, CCL4, LCN2, MXD1, CIB1, MOB2, CYP7B1, ATP7B, RALGDS, STARD9, B4GALT3, ITGB3, FBXW5, ACSL1, RNF19B, RPS28, DOCK6, WDR74, CA12, SAMD9L, INPP5A, RAF1, PPP1R16B, MOAP1, FHIP2B, RND1, CCL3, TAF1, IFIT5, FIBP, RASSF1, FHOD1, KCTD20, BASP1, ODC1, PATL1, NOP10, ERCC1, HARS2, SPRYD3, BIN2, GCA, ZMYM2, CD74, GK, ROBO4, STAP1, SREK1, ISG15, MRPL55, ITM2A, ANKRD22, CRIP1, ATP8B2, SSH2, ZBTB5, PADI2, TFEC, SLC25A36, ARFRP1, LZTR1, VPS54, BLOC1S1, MFGE8, PLXNA2, PEX5, RSAD1, CTPS1, SLAMF7, ALOX5AP, NBN, MYO15B, CCL7, IFIH1, TUBA1C, S100A2, CYSTM1, PBXIP1, LILRA6, ARPC1B, RPS6KA2, KIAA0930, AKAP17A, IRF2, CHI3L2, COX4I2, CERS6, STC1, HCAR2, TMEM71, GMPPA, CD37, ZSWIM8, THAP2, KAT5, IL1A, P2RY14, UROD, IFITM2, USP15, HBA1, ABLIM1, SMAP2, NR1D2, TYROBP, CXCL10, KCNK3, TAOK3, ASB1, FOSB, ENTPD6, ATF6B, NDRG1, HERPUD1, TNFAIP6

Column: in-22-e22-s003.xls-DEG_fifth_dataset-Unnamed_1
Caption: dataset of COVID-19 patients and biopsied healthy lung tissues from uninfected individuals (Fig. 1C, **Supplementary Table 3**)  Supplementary Table 3DEGs_dataset_3
Genes (707): SIVA1, CCL3, P2RY13, ACTR1B, OAS2, ITPR1, MX1, KCNK3, LRRC32, PPP1R13B, PCID2, IFIT5, PEX5, ZNF385A, APBB1IP, CDK9, FZD4, CLEC4E, KCTD20, ARFRP1, TSSC4, GK, CUL1, CHFR, LILRA6, TNIP3, GPR65, DLST, SELENBP1, ITM2A, CERS6, ENG, MRPL55, WBP1L, MCF2L, IRF7, FCER1G, MAP4, TUBB4B, CEACAM3, GBP5, ARAP3, CLEC4A, TREM1, LILRA5, FAM32A, GCHFR, ASB1, CYP1A1, NOD1, CD53, PBXIP1, PXDC1, SIGLEC7, METTL3, S100P, CYBB, SLAMF7, NT5DC2, CYP3A5, KLHDC3, DAPP1, TNFSF14, DLL1, CDA, RNMT, CTDSP2, STARD10, EIF2AK2, ZC3HAV1, SLC25A44, NBN, ISYNA1, FUT1, SLC25A25, S100A13, IRF2, ATF6B, ARHGEF7, NDST1, ZBTB5, CD320, GJA4, TNFAIP1, TYROBP, TBX2, GNL1, MICAL1, LZTR1, SGSM3, RIGI, SULT1A1, ARHGDIB, RRP7A, JAK3, H2AC20, PPIG, SMPD4, UROD, EIF2B5, MADD, ATG4B, S100A8, HMGN3, WDR74, RSAD1, ABLIM1, HERC5, SYN1, ZCCHC24, PRKAB1, RAF1, MDC1, IFITM1, TSPAN18, POU2AF1, SP140, STAP1, RNF19B, TUBA1A, TUBA4A, ZC3H7A, NFKBID, FCGR3B, MICAL3, RALGDS, IGSF6, MMP14, ROBO3, BIN2, IFIT3, PTGIS, RND1, UCP2, COL12A1, TLR1, H2BC21, PRELID1, ATP7B, IFITM2, SLC25A4, NFATC4, PPP3R1, WDR37, SPRED1, GPD1L, LPAR6, NDRG2, KANK3, MEIS1, GUCD1, FOS, ARRDC2, TMBIM1, C5AR1, S100A11, THOC6, LDB1, FHIP2B, MMP25, SEPHS1, MMP8, C2CD2, AQP9, SCYL1, DAAM2, LGALS9, TTL, MARCKS, AKAP17A, CYSTM1, PXDN, P2RY14, CMC2, ALDH3A1, PCDH12, SEMA3F, FPR2, IER2, CTR9, GNL2, CD2BP2, SKIC2, GPR146, S100A9, XPC, RASSF1, PLBD1, BLOC1S1, COXFA4L3, LCP2, SLC9A1, NOTCH4, SLC25A36, CLEC4D, ZC3H7B, TNS1, CTF1, RPLP0, ADAMTS2, CKB, LMNB1, ZNF160, HLA-DRB5, AMFR, RGS18, IRF9, HIF3A, CDKN2AIP, TMEM71, GPATCH2, RBP4, STARD9, KLK10, TPSB2, CSF2RB, XAB2, PADI2, SIN3B, TNFSF13B, ODC1, MLXIP, RAPGEF3, PTK2B, ERRFI1, KCNH7, ZMYM2, GLRX, GNLY, CTCF, EGFL7, GAPT, H2BC5, PPP1R3C, CANT1, GNG2, CCND1, HSH2D, ITPKC, KAT5, EPHB4, TIMM23, DMBT1, FGL2, PIEZO1, NOP56, CRY2, PRMT1, CSTA, LST1, EDC4, RTP4, FHOD1, LYN, ADCY4, LILRB2, MAP2K6, TMEM255B, TSPYL2, BCOR, SPSB3, SPHK1, MOAP1, EIF4E2, WAS, SLC66A2, DOK3, DOCK6, SELL, CACNA1A, LRRC47, RAC2, SPRYD3, IL1R2, ARPC1B, OAS3, MMP1, SLC30A4, LAMP3, TNFSF10, AQP1, VPS13D, HMOX1, TMEM109, QARS1, RBFOX2, RARRES2, EOLA2, A2M, FCGR1A, MARCHF2, MCAM, UBE2J2, PER1, GPR84, TTC7A, STAT1, CCL8, IFI44, PLLP, TSR1, TASL, SRGN, EGR1, TACC1, ARLN, PIK3AP1, ATRX, MAT2A, LCP1, PIM2, SIRPB1, YPEL3, GLDN, USP15, ABTB1, CYP7B1, STC1, CXCL17, DDX60L, LMNA, AIP, GMFG, UTP6, LCN10, BCL3, CCT8, CD38, PPP6R2, VPS54, GRB10, NAP1L4, CC2D1B, SERPINA1, BCL2L14, SP110, TRAK1, CARD16, ERCC1, FBXO31, HERPUD1, ADNP2, PSENEN, PGF, S100A12, ULK3, NOC2L, ITPKB, SERF2, PHC2, MMP10, CASP4, HCFC1R1, EBNA1BP2, DDX42, CD48, GRPEL2, OAS1, BLCAP, ELK3, CSF3R, WIPI1, LUZP1, PDE2A, UBE2L6, CMPK2, ABLIM3, CRIP1, CA12, B4GALT3, TGFBR2, TCERG1, LCN2, SNAI1, CIB1, LRIG1, FES, TMEM154, CBX4, NR4A1, ADAM15, MZT2B, PSMD2, SNX11, GBP4, CXCL11, IFI6, ISG15, ITGB3, SERPINB9, CLC, TMEM208, DENND2A, IL1A, ARRB2, H2BC4, XAF1, TMTC1, LTF, LILRB3, INPP5A, EFNB1, OASL, HS3ST3A1, PODXL, URB1, MYO15B, ENDOD1, MPV17, ACTB, ANXA2R, MCTP2, RASD2, HBP1, DCHS1, SAMSN1, MFNG, CYTH1, REPS2, CD82, CHIT1, GNG5, SSH2, MIER1, CCL4, CCL19, RHOH, GGA2, XRCC6, SH3BGRL3, MYO1D, ATP8B2, SLC39A7, ASL, DNAAF1, RAB8A, CD74, PSMC5, MAFG, IL1RN, CD69, FIBP, KCTD10, S100A2, TAF1, DNAJC7, NDRG1, FFAR2, MAF1, PILRA, TFEC, MFGE8, RPSA, PRDM2, ACVRL1, MXD1, SPTLC2, MNDA, TBCD, AIM2, F5, PHLDB1, CBX7, HARS2, C1QBP, CIRBP, PTMS, DYNLT1, ATP6V0A1, PLEKHO1, TCF25, CCL11, MTHFR, RSAD2, VSIG10L, GAS6, OTUD3, IL2RG, PLEKHM1, PPP1R14B, ITPA, TRIM38, GADD45G, CHI3L1, RP2, KIAA0930, TNF, CR1, GCA, ADCY6, HBA1, TXNDC11, GET4, FOSB, TMEM51, PHF11, EDC3, GBP3, PI4K2B, PDGFRB, HCAR2, ZNF451, NR1D2, PYCR2, DAPK3, APOBEC3A, GCH1, CDC37, MRPL11, SAMD9, LILRA1, XRN1, MX2, HBA2, NEBL, RPS6KA2, CTTN, CD37, AHNAK, HSPB6, CEACAM1, TAOK3, BCL2A1, BTNL9, AGAP3, TFIP11, MFAP1, NR2C2, YJU2B, IFIT1, IL1B, CASP5, MYCT1, ZFAND2B, TRIM21, ARL5B, ITPR3, SLC25A29, CCL7, CLDN5, PROK2, PIK3IP1, DTX4, MAFF, C12orf57, SPG7, NASP, FCGR2A, CLEC12A, FARP1, KANK2, SLC38A5, CTPS1, MCM7, SMTN, JUND, FGR, CRYAB, ADORA2A, CTSE, RPL3, CXCL10, ZSCAN18, IDO1, CSPG4, ANKRD22, SIRAL2, INMT, ARHGEF15, HCK, CAMTA2, TPP1, RPS28, JUN, VWF, ST6GALNAC6, EVI2B, CCL2, PRX, CHI3L2, IFT43, SP140L, MGLL, NCF4, STRN4, C3AR1, IFI44L, MOB2, FCN1, ALOX5AP, PELI1, PGLYRP1, RASA3, IFIT2, GMPPA, CD34, SH3PXD2B, GPX2, TBC1D9, GATA2, PODN, CEACAM6, SERTAD1, EPSTI1, TNFAIP6, LMBR1L, SLC39A8, CHMP1A, MBIP, PRG2, CMTM2, FBXW5, ACSL1, PPP1R16B, SREK1, GAK, PCGF5, TPRG1L, SAMD9L, IFIH1, KCNJ2, PLXNA2, RXRB, HERC6, KCNE1, TRIM22, THAP2, SMAP2, RALBP1, FDCSP, CXCL16, ALPK1, BAP1, SPI1, SGSM2, H2AJ, IFITM3, SPARCL1, F2RL3, PDE4B, SASH1, C1QC, GLT8D1, INPP5K, ARHGAP10, TLE4, ATOSB, SH3PXD2A, UPP1, CCR1, SF3A2, CLEC7A, ROBO4, KDM1A, PARP9, FPR1, TUBA1C, RASL12, PLAC8, EIF2B4, MAPKAPK2, ALPL, CST7, EXOSC7, USP19, MYO9B, NES, CCNL2, COX4I2, NOP10, RANGAP1, NMI, ZSWIM8, TRIM29, OLR1, PTCD3, RNF31, RRAD, SAA1, BCR, SFN, PATL1, VPS37B, STAT4, MPHOSPH10, TCF21, LY96, FAM8A1, ENTPD6, TNXB, ZBP1, USB1, GALNT18, ALS2CL, CCL18, SIGLEC14, ENO2, PSTPIP2, NCAPH2, BASP1, PLEKHM2, PLEK, LETM1, RGL4, CFL1, TFPI2, GBP1

Column: in-22-e22-s002.xls-deseq_second_dataset-Supplementary_Table_2_DEGs_dataset_2
Caption: up-regulated and 826 down-regulated genes (p<0.05 and absolute log2 fold change ≥2) (Fig. 1B, **Supplementary Table 2**)  Supplementary Table 2DEGs_dataset_2
Genes (1048): ANXA13, RASL11A, SAMD9L, RPSA, POLR2L, SAMD9, SMIM20, RIIAD1, CFAP144, ACO2, RPS5, WNT7A, ACYP1, F5, LMNA, PCSK4, MACROD1, LILRA5, KCNQ3, ZDHHC1, TMEM238, GRIN2A, CD163, LAMTOR2, CMC4, MYC, SIGLEC14, SLPI, PC, HYAL2, H2AC18, PRRT3, C1QTNF5, CCN4, MRPL36, ONECUT1, UQCRQ, RBP1, MAP9, IGFBP5, FAM110D, TMEM14A, RPL10A, RGR, DNAAF3, DNAJB2, TRAPPC2B, PSMG3, ZNF428, OPRM1, GET3, RPP25L, CIMIP1, MRPL53, MRPL23, ENDOG, H1-5, IFITM3, CXCR1, H2AC8, XAF1, CLEC5A, MEFV, GOLGA6L22, OXLD1, GET1, PKNOX2, CERS4, BUB1B-PAK6, CCDC74A, PSMB10, NACA, RGL2, MLKL, EEF2, NDUFA2, TFF3, RSAD2, TRAPPC2L, GADD45A, IGFBP7, CCR3, CFAP97D2, B9D2, IMPA2, CRELD2, CHCHD1, PTPRF, TNFRSF12A, COL4A6, CCL4, CD99, NAGLU, HERC6, COXFA4, MAGIX, MMP13, TMCC2, ECSIT, SGSM3, LHFPL6, SMKR1, ST18, KIAA2013, KCNN1, DPP7, DMAC1, ARL6IP4, TSPAN15, SPSB3, CHRNA7, CHCHD6, NLRC4, CLEC4E, IFT43, DYNLRB2, MAGED2, TXNL4A, C3AR1, TMEM187, GRIN3B, BLVRB, DNPH1, CTU1, GCAT, CXCL11, COL14A1, RPL15, ECRG4, VILL, SNRPB, SCGB1A1, RPL24, TXNDC17, PYCR2, GPR141, TAF6L, RWDD3, ARC, RNF103-CHMP3, LRRC75A, GBP1, APBB1, PFDN4, JTB, RPL10, CSTB, LILRB1, ASAH2B, GPR162, LIPN, S100A6, LOC102724023, SURF1, SLAMF8, UBAC1, CMPK2, ATP5F1D, COX5B, PMVK, CCDC13, MID1IP1, LRRC45, DDR1, LMAN2, ECHS1, RPS25, GPX1, MRPL2, SNRPD2, SPDYE2, GSTA2, OR11A1, CBX8, S100A2, FCER1G, RPL34, ALDH4A1, NDUFA11, SERPING1, KCNK10, KRT13, H2AJ, CCDC107, SULT1A4, TRMT2A, FAM229B, OAS3, VWA7, TLR2, KRT19, TBL3, NDUFC2, SERTAD1, EVI2A, CFAP276, ASL, PARD6A, SAP30, IFT20, CCDC61, PLK2, CXCL10, CCNO, LRFN1, KRT15, DDT, C12orf75, KCNS1, MALSU1, SLC44A4, PRADC1, TRIM8, PRLR, SSNA1, BMERB1, NCBP2AS2, FPR2, MME, KCNH3, ITGB5, PGLS, C19orf53, TUBB4B, STOML2, SLC1A2, TREML4, CCR2, CXCR2, CYSLTR2, DEPP1, RPL36, CD151, CFAP97D1, NOXA1, CD9, C12orf57, HLX, TRAPPC6A, SLC36A2, PPOX, CIMIP2B, SEMA6B, FGFR3, POSTN, CABCOCO1, IL10, TMEM208, SLC2A4RG, SEPTIN5, NME1-NME2, IGFBP2, HOATZ, CKB, NDUFB8, LAMC3, PRXL2B, EPHX1, MAS1, FOXD4L5, RUVBL2, SEC61B, DPCD, RPL35, CACNG6, STUB1, EPSTI1, NGFR, IFI44L, PBX1, TEKT4, THAP3, ADGRE1, FBXO39, GCNT7, GLB1L2, PTPRD, MS4A14, GUK1, FAP, CLDN4, UBXN1, MZT2B, ODAD3, UXT, RPL3L, GNAI1, DHCR24, MRPL52, PLPPR3, ELMOD1, TBCB, HACL2, WDR38, HSPA1B, CELSR1, CHCHD2, ROPN1L, ZC3H11D, TMEM42, TSTD1, AAMP, URGCP-MRPS24, PHLDA3, PSENEN, DLGAP3, ST6GALNAC6, TNFSF12-TNFSF13, COMMD8, COMMD6, MS4A6A, CIMIP2A, BTBD6, UCHL1, FUZ, MS4A4A, INHBB, PEPD, RNF175, TMEM9, CD59, IFIT5, PTGDR, NT5C, GADD45G, JMJD8, TUBGCP2, PAFAH1B3, RPL13A, CCDC51, LRRC61, P2RY6, MYOM3, WARS1, HADHA, KRT5, EPPK1, TIAM2, TXNRD3, ALKBH7, TLR8, CLDN3, HIRIP3, TNFSF13B, POLE4, MC2R, ABHD14A-ACY1, NDUFA13, GTPBP6, RRAD, RPS7, STOML3, FPR3, R3HCC1, RPH3A, WFS1, MUC19, ARPC1A, RPS17, EOLA2, RPS2, MRPL21, NLRP3, FAM78B, ADAMTSL4, AIM2, HAVCR2, TMEM190, CEACAM3, CCDC12, POR, CFAP73, COPS9, CTSF, CD274, BICD2, NBL1, CHMP6, PAM16, VPS51, FAU, SLC1A3, SPTA1, CYP4B1, CCDC34, VMO1, PLTP, WFDC6, PAQR4, TREML2, RPL36A, RPL8, CD84, GLI1, CCL2, NDUFB6, HSD17B8, TCF21, SMTNL1, BEX3, FBL, TST, TAGLN3, IFI27L2, GNA11, C22orf15, ZBP1, SIM1, PCED1A, NDUFB2, ATP5IF1, DNALI1, ALDH3A1, TRADD, SCGB3A1, RPL21, PRRG3, NEIL2, JMJD7, NDUFA8, CD93, CDH6, PPP1R42, NDUFA1, SLC12A1, ACOD1, RPLP0, CACNA1E, NSG1, SAMD3, SURF2, RPL7, RPS14, NME3, C17orf58, RPS27, CAPS, CAVIN1, FLT1, APOL3, MED30, CCDC39, YIF1A, ISOC2, PANK4, TMA7, AK1, RPL31, GCHFR, SIGLEC1, CYB561, GREB1, GAS2L2, TCEA2, TNNT3, METRN, GFI1B, SEPTIN4, NR2C2AP, MRPL55, IFI44, TNFAIP6, CCN5, OLR1, NDUFAB1, GABRE, OAS1, TOMM7, USP18, REXO4, KRT8, MRPS26, AGPAT2, PRR29, LGALS3, TICAM2, CLGN, NRSN1, SLC25A6, PROS1, MUC3A, DAPK3, PMP22, RFXANK, RANGRF, FIGN, CXCL9, MRPL28, LAMTOR4, COASY, HOXB13, RPS15, MIF, IL2RA, ZIC3, ZNF285, NDUFC2-KCTD14, CPLANE2, SPAG7, SHANK1, CD79B, UBE2L6, JAG2, C11orf97, MRPL41, SDF2L1, ARL4D, SNX17, DTX3L, GCDH, RPS29, NDUFAF3, IGLL5, B4GALNT3, ANAPC11, RPS10, YIPF2, ITGB4, TNIP3, CD40LG, TSPAN7, SF3B5, C10orf95, FAM50B, SELENOO, CENPM, ROMO1, SPP1, B3GNT9, UCK1, RPL12, MB, PPP4C, SDS, AURKAIP1, TM7SF2, PLIN2, HERC5, SIGLEC12, POLR2J, MILR1, RPS19, FNDC11, SPEF1, RPL13, GPR84, SMIM22, YIF1B, SELENOM, LRRC43, EPCAM, NENF, IFIT1, IFIT3, CLEC7A, PDLIM4, IDO1, FBXW9, NHP2, TMEM205, APRT, MORN5, FASLG, KLHDC9, NUDT2, CXCL13, ZNF511, PCSK1N, ABLIM3, CBR1, NPM3, MSR1, JOSD2, TTC29, LRCH4, HK3, RPS3, SP8, SPMIP6, RPL35A, POP5, TMEM129, SCGB2A1, TUBB2B, JAGN1, RPL26L1, NOSIP, MATN1, MNDA, RSPH9, LRRC10B, EEF1G, MZT1, DYNLT4, STATH, DGCR6, S100A13, CX3CR1, DNAI2, STEAP3, PRDX4, IFITM1, ZNF581, BEST1, RABAC1, RPS13, TENT5B, ATP5F1E, RPS8, GPAA1, EPHA2, HINT1, HSPBP1, C16orf89, CLSTN1, COMT, TCEAL3, MS4A7, DYNLT2B, ITPA, TPM2, DHRS4L2, FFAR2, BEND5, PRR18, RIGI, TMEM160, UQCC5, RPS3A, ST6GALNAC2, KRT17, PDIA4, PDCD1LG2, CHAC1, DVL1, DPP4, GCSH, CCN1, KLHDC8A, IFIT2, LRTM3, LGALS7, SIGLEC5, ID3, DPY30, CITED2, UNC93B1, MICU3, RPS9, RITA1, COX4I1, OAZ1, THAP7, H1-4, ARMC6, COMTD1, NUDT4B, RPL26, BIK, HAGHL, FAM180B, NTMT1, TIMM13, CCDC33, CD300E, SPINT2, HDAC11, LRRC73, SEMA6D, AKR7A2, ADORA3, KRT10, SEC14L3, JCHAIN, F13A1, CD68, NUDT14, FAM174C, TAGLN2, RHOB, ATAD3A, UBXN11, MGMT, ANKRD22, CFAP95, BORCS7, MPG, H2AC25, RPL23A, TLE2, GBP4, NKG7, DDX49, NME2, INHBA, SLC26A8, VSTM2L, ZNF48, NDUFV1, FBXL15, WDR54, DDIT4, OCIAD2, HES6, MRPL54, GJB3, CCR5, RPL32, CD80, ASPRV1, SBK1, CYGB, SIGLEC9, TMEM141, RARRES2, SPSB2, TPPP3, ANKRD65, PRPF31, ZNF775, CCL8, NDUFS6, COX6A1, CMKLR1, RPS18, TCHH, GPR171, ANO5, GZMB, PIH1D1, BLOC1S1, HMGA2, RPL18, CCNQ, DDX60, CHCHD5, DHPS, PUF60, HINT2, S100A4, MYO7B, APOBEC3A, RPL3, TIFAB, CD164L2, NDUFB7, TMED9, GRIA4, APOA2, ARHGEF17, RPL37, LRRC46, OAS2, P4HB, MTERF2, OSR1, UBL5, RPL17-C18orf32, RPS27A, RPS28, MRPS31, TMED1, CLDN7, CTNNB1, ECI1, ARF5, PHPT1, MAGEH1, MX2, ALPK2, CNGA4, BEGAIN, OGFOD2, NPTX1, PSMA7, NAT14, MRPL12, CASP5, TEF, RAMP1, ATP5ME, PRDX2, SELENOH, TUBB2A, POMGNT2, PLA2G10, LARP6, ELOB, B3GALT6, LIN7A, TMEM223, C19orf33, HSPA1A, CHRDL1, PLCXD3, CD81, FMC1, ARL3, SSBP4, CFAP184, DYNC2I2, C1QTNF7, LAMB2, RPS21, POP7, MT1E, SIX2, RGCC, FIS1, EFNA1, KRT16, KEAP1, TZMP1, RPLP2, SLC30A3, CLEC12A, IRX3, RPL29, NDUFB10, THAP11, SCRN2, JUN, GDF15, RPS15A, MS4A2, CCDC137, NOB1, PRMT1, CISD3, MICB, IFIH1, P2RX7, C1orf122, DDIAS, CRIP1, UBTD1, SYT6, CLU, PLCL1, MAPK8IP1, TAC4, GPX4, GON7, SIL1, LILRA4, CIB1, RNASEH2C, ZNHIT2, MRPS34, BEX2, GPX6, PARP9, DDX60L, GAS6, CDC34, NHSL2, FDXR, NRSN2, CALML3, RPL30, GAS1, RPL19, CCDC74B, CRYL1, TUFM, SWI5, ACE2, MRPL14, GAS2, RPS16, SLAMF7, S100P, CYP26A1, CXCL12, CD82, SLITRK2, CCDC78, FAM181A, IFT140, CLDN9, PUSL1, KCNK3, EIPR1, SIVA1, ANKRD35, PTPRO, TSPO, NALF1, ZMYND10, SLC25A25, DGKA, RPL39, ID1, PRDX5, IL18RAP, PLA2G7, OTOF, CD101, KLF4, NUDT16L1, NOP53, C2orf76, H1-10, EFNA4, LY96, SULT2B1, DNAL4, RIPK4, SUCNR1, COX7B, EEF1B2, HS3ST6, GADD45GIP1, FBXO2, RPS12, SMDT1, SYT2, MCRIP1, DNAAF6, IGLON5, RPL7A, TAFA2, CDH2, EDF1, RPLP1, FN3KRP, FAM174A, PKIG, AQP9, CES1, SSR4, CENPX, CYB561D2, FAM3B, ENKD1, CUEDC2, DRC12, SYNPO2L, PTRHD1, ACTR1B, CALHM5, KRTCAP3, BSG, CIBAR2, JMJD4, LILRB4, CCDC102A, TG, DLK2, SH2D1A, UQCR11, CCDC89, ATP6V0B, EIF3CL, POLR2I, NT5DC2, SELENOS, SRRM4, SOD1, PTGES2, CXXC5, HFE, TBCA, ADAP2, MT3, PRR7, PIERCE1, RPL27, GSTA1, RPL9, CDKN2C, OASL, RPS10-NUDT3, PRF1, MCEMP1, ANTKMT, BAD, MCEE, RPL18A, CLDN23, KLF15, NDUFAF8, LSM4, TRIP6, FAM187A, NPM2, PCSK5, UQCC4, NDUFC1, ADIRF, CATSPERD, CIAO2B, SAXO4, APOBEC3B, CARD16, MRC1, RPL17, S100A12, CADM4, ACSF2, COMP, CREB5, NPB, MTLN, PWWP2B, CFAP90, TEN1, CCR1, SEPTIN14, DLL1, ADRB3, H2AC19, UQCRC1, ELMO3, RHOD, EEF1D, SLC4A10, SDC1, DCDC2B, CYP27A1, LRWD1, GADD45B, HRAS, LAG3, UNC50, DEGS2, TFPT, RPL27A, MYDGF, FADD, PTPRN2, NUP210L, PROC, GBP5, ISYNA1, LRRN2, SMIM26, TUBB3, DUX4, LRRC23, FAM163A, RPL6, SNRPN, DGCR6L, DNAAF8, FRMPD3, ZNF703, IGFL4

Column: in-22-e22-s002.xls-deseq_second_dataset-Unnamed_1
Caption: up-regulated and 826 down-regulated genes (p<0.05 and absolute log2 fold change ≥2) (Fig. 1B, **Supplementary Table 2**)  Supplementary Table 2DEGs_dataset_2
Genes (1031): RPS3A, CCDC137, FPR3, GDF15, UQCR11, CITED2, POR, GADD45GIP1, TSPAN7, LHFPL6, PRXL2B, POLE4, UBTD1, FAM187A, ACTR1B, GCAT, COX6A1, TRAPPC6A, CXCL9, NDUFB2, PHPT1, ABHD14A-ACY1, GPX1, TPPP3, PFDN4, ELMOD1, DNAJB2, LRTM3, SGSM3, RARRES2, CD101, ALDH3A1, MIF, AQP9, LRRC75A, ZNF511, INHBB, KCNK3, RPS18, RPL24, PAM16, ST6GALNAC2, FFAR2, HACL2, IFIH1, ANKRD35, PLA2G10, RPL6, NKG7, AAMP, CD93, APOL3, ZNF48, GJB3, NRSN2, MT3, TFPT, PLCXD3, RPL37, CHCHD5, POLR2L, KIAA2013, FBXO2, PDLIM4, CDC34, RPL36, BEX3, MCRIP1, ALKBH7, RPL31, CD164L2, WDR38, TUBB4B, EPCAM, IGFBP7, NSG1, RPS25, TRIP6, PEPD, CES1, PARP9, CREB5, DDIT4, CIMIP2A, CLEC12A, CD81, NDUFC2-KCTD14, OAZ1, SAP30, VPS51, MRC1, CENPX, PLK2, JCHAIN, HK3, PMVK, PMP22, NDUFAF3, OXLD1, MRPS26, CD40LG, SCRN2, OAS2, LAG3, DGCR6L, GTPBP6, IGLON5, SELENOM, MRPL36, SHANK1, F5, C11orf97, MRPL21, PRPF31, UBXN11, PAQR4, STUB1, MALSU1, ARL4D, RPS29, RPLP1, ISYNA1, C19orf53, SNX17, ASAH2B, STOML2, MAS1, TMED1, CHRDL1, COL14A1, ADAP2, TMEM129, UBE2L6, NDUFA13, TCEAL3, CIAO2B, CD84, CD59, GADD45A, IFT140, FIS1, WFS1, BLVRB, TMED9, PCSK1N, CBR1, JAGN1, SOD1, SLC44A4, EPPK1, CCR1, ZNF285, CFAP95, LAMC3, IFIT2, GCDH, ANKRD22, SEMA6B, SPAG7, SLITRK2, GBP1, FIGN, SPINT2, CUEDC2, IFI27L2, CD82, SIGLEC9, CHMP6, GADD45B, RPL19, ITPA, LRRC46, CADM4, SH2D1A, CCDC12, ZMYND10, PRDX2, NOB1, BEND5, SLC1A2, LIN7A, NDUFB8, LRRC45, RPL9, KCNS1, CHCHD6, NAGLU, SSBP4, FAM229B, NLRP3, KRT19, RPS17, COX5B, WNT7A, LRRC61, OTOF, DPCD, RPL27A, TBCA, ATP5F1E, B3GALT6, IGFL4, FGFR3, PC, TEF, OLR1, TREML2, S100A13, TRADD, PPP4C, STOML3, LOC102724023, POP5, CHAC1, RBP1, DEPP1, RPL32, NOSIP, RPL3L, TOMM7, COMMD8, SNRPB, LSM4, GSTA1, FAM78B, TCHH, MILR1, RITA1, MGMT, CXCL12, COMMD6, CD79B, NHSL2, GBP4, SERTAD1, SYNPO2L, C12orf57, PRR29, ECSIT, IGLL5, SNRPN, PLPPR3, DEGS2, TMEM42, NUDT16L1, CD163, RPL26, KRT13, SRRM4, DAPK3, NPTX1, TMCC2, NALF1, KRT5, CYB561D2, RPL35, MRPL12, TENT5B, F13A1, ROMO1, RHOB, NENF, PUF60, SIVA1, HIRIP3, IFI44, LRRC73, TXNL4A, VILL, JOSD2, DYNLRB2, FBXW9, CTU1, FLT1, GCHFR, HRAS, FAM50B, SPTA1, GAS2, CPLANE2, CXCR1, TNNT3, RPL18, INHBA, PCSK5, ADAMTSL4, SDF2L1, MTLN, RHOD, C2orf76, ATP5F1D, ENKD1, CCDC13, SELENOH, SLPI, MAP9, CKB, SLC2A4RG, DPP7, KLF4, ALPK2, KRT17, TBL3, CXXC5, PSMG3, TUFM, RPS12, IFIT5, ARMC6, CIMIP1, DPY30, BIK, SMIM26, HSPBP1, FAM174A, RPL36A, UNC50, ASL, P4HB, CMC4, MYO7B, RSAD2, ADIRF, TMEM238, RPL7, KLF15, C1QTNF5, COMT, FPR2, BEGAIN, COMP, NPM3, TXNDC17, JMJD7, DNAL4, MYOM3, PROC, CENPM, FAU, NDUFA11, IFITM3, PRDX4, TLE2, CAPS, ALDH4A1, RPL8, CALML3, EEF2, CALHM5, NDUFC1, DNPH1, MS4A4A, GPX4, MS4A7, PPOX, IMPA2, IGFBP2, RPS15A, CNGA4, DNAAF8, HADHA, SP8, DRC12, PRDX5, CHCHD1, PRR7, RNF175, TUBB2B, GAS2L2, VMO1, CLDN3, MS4A14, P2RX7, TEN1, NCBP2AS2, GLI1, GFI1B, APRT, LRFN1, ROPN1L, JAG2, ADORA3, TMEM14A, RPL27, TMEM141, ANO5, PRRT3, MUC19, PCED1A, CD151, TMEM190, TNFRSF12A, FBL, MACROD1, TNFSF13B, IL18RAP, CCDC61, CLGN, NDUFA2, UBL5, TST, MLKL, C19orf33, ID1, ANAPC11, SEPTIN14, TBCB, PHLDA3, TRIM8, LILRB4, ZNF775, GZMB, IFIT1, CYSLTR2, CFAP144, LRRN2, ARPC1A, BEST1, CYP27A1, KRT10, TRMT2A, ZDHHC1, TMEM208, NME3, PLIN2, MNDA, SULT2B1, SAXO4, TFF3, HINT1, RPL10A, MX2, MYC, SMIM20, CASP5, MAGIX, AURKAIP1, ANXA13, CLEC7A, SMTNL1, MS4A6A, RPS19, IFIT3, EIF3CL, POLR2I, BMERB1, SCGB2A1, POMGNT2, LRRC10B, TAC4, ARF5, SLC25A25, PANK4, FASLG, TUBGCP2, DYNC2I2, CXCL10, AKR7A2, UXT, ZNF581, DMAC1, SLAMF7, FUZ, EFNA4, S100P, SMKR1, LGALS7, TNFAIP6, UQCRC1, HSPA1A, FOXD4L5, LRRC43, OCIAD2, RIIAD1, TCF21, RPL15, ABLIM3, PTRHD1, MRPL14, NUDT2, TMEM187, CCL4, SPEF1, CCDC89, CD80, C1orf122, LY96, CRELD2, CYP4B1, LIPN, SIM1, THAP11, CXCL13, HAGHL, ELMO3, OAS1, RIPK4, FBXO39, ARL3, FMC1, FAM180B, CCDC102A, HS3ST6, CD99, SYT6, LRWD1, PLA2G7, TICAM2, MRPL28, TSTD1, PPP1R42, NT5C, NDUFA8, GNA11, RPL12, OGFOD2, GLB1L2, EPHA2, DHPS, AK1, TUBB3, OR11A1, NGFR, APOA2, NUDT4B, YIPF2, GPR162, POSTN, SIX2, MPG, PSMA7, CLDN9, SIL1, CELSR1, RPS27A, TMEM205, SLC36A2, MORN5, TAF6L, SSNA1, LOC124900286, B9D2, POP7, RPL34, CD9, EPHX1, HMGA2, ITGB4, SMDT1, KRT8, KRT15, NACA, FAM3B, TG, PCSK4, UBAC1, BICD2, MSR1, CACNG6, YIF1B, TSPO, ENDOG, HYAL2, CYP26A1, TNIP3, EIPR1, RPL18A, SCGB3A1, MID1IP1, PLCL1, TMA7, CLSTN1, DLGAP3, COASY, UBXN1, MICB, POLR2J, IRX3, HSPA1B, C22orf15, NDUFB10, TMEM9, NDUFAF8, RPLP2, LAMTOR2, UNC93B1, PDCD1LG2, CCL2, LARP6, SF3B5, MZT2B, IFT43, FAM181A, RPS14, ACYP1, B4GALNT3, RPS21, ECRG4, SLC25A6, TUBB2A, CCNO, CTNNB1, MB, GRIN2A, DHRS4L2, NOXA1, HAVCR2, NAT14, EEF1D, CIMIP2B, CDH2, SELENOO, SYT2, CAVIN1, GPAA1, CACNA1E, RANGRF, MRPL23, TZMP1, UQCC5, FN3KRP, DHCR24, VSTM2L, PGLS, PSMB10, THAP7, UQCC4, CARD16, EEF1B2, EVI2A, LRCH4, CCNQ, PTPRD, SLC30A3, C17orf58, CEACAM3, CLDN4, PTPRO, TAFA2, ECHS1, PLTP, CCR3, HES6, DDX60L, RSPH9, RPS9, SPDYE2, PRR18, HOXB13, KCNN1, SBK1, RPL17-C18orf32, RPL35A, CDKN2C, SWI5, CIBAR2, ACO2, GCSH, NRSN1, FDXR, DUX4, SPSB3, PKIG, MRPL53, SELENOS, TRAPPC2L, RPL39, MC2R, CBX8, CYB561, HINT2, EDF1, FCER1G, HERC6, KCNH3, SLC1A3, RNF103-CHMP3, ADRB3, PTGES2, ASPRV1, WFDC6, NDUFV1, GAS6, CATSPERD, BORCS7, GREB1, MRPL54, HDAC11, LOC102723553, RIGI, PRRG3, LAMTOR4, RPL21, PRLR, RGL2, CD68, DNAAF3, PKNOX2, OAS3, TM7SF2, DTX3L, BAD, SIGLEC12, RPL10, KLHDC8A, KRT16, LILRA4, SERPING1, COMTD1, NDUFB7, MAGEH1, SDC1, CYGB, SURF1, IL10, KRTCAP3, R3HCC1, SSR4, MRPS34, CCR5, ID3, CSTB, SLC4A10, PSENEN, GAS1, RAMP1, NUDT14, SEPTIN4, JTB, CDH6, RPL23A, SIGLEC1, ELOB, FADD, ZNHIT2, CLEC5A, RPL3, CIB1, RPP25L, S100A12, SLAMF8, DDX60, CCN5, RPS2, DDT, PRADC1, BTBD6, SEPTIN5, RPS3, TAGLN2, CLDN7, CCDC107, RUVBL2, NR2C2AP, LMNA, TAGLN3, HLX, OASL, MYDGF, IGFBP5, CHCHD2, HERC5, S100A6, RPS16, PTGDR, PRF1, DYNLT4, TTC29, DNAAF6, RPL7A, CFAP97D2, MTERF2, EEF1G, RPL30, SCGB1A1, DLK2, PARD6A, DNALI1, GPR141, TNFSF12-TNFSF13, FAM110D, CISD3, TIMM13, RWDD3, CFAP276, GNAI1, GADD45G, MCEE, URGCP-MRPS24, RGCC, COPS9, RASL11A, IFITM1, AIM2, NME1-NME2, RPS10, CXCL11, UCHL1, C1QTNF7, C10orf95, MUC3A, PROS1, C12orf75, MT1E, ATAD3A, C3AR1, OSR1, CLEC4E, SNRPD2, TMEM160, HSD17B8, TLR8, ARHGEF17, TEKT4, TIFAB, SAMD9L, CCDC51, GPR171, FNDC11, ADGRE1, GUK1, SIGLEC14, MAGED2, P2RY6, ZC3H11D, CD274, S100A4, DDR1, GPR84, GCNT7, CCDC33, RABAC1, KCNK10, NEIL2, ISOC2, SPSB2, CCR2, CHRNA7, RPL13A, ACE2, APOBEC3B, RPLP0, GRIA4, ACSF2, SUCNR1, UCK1, USP18, MCEMP1, MAPK8IP1, XAF1, NHP2, SDS, RPS5, MEFV, NDUFA1, SULT1A4, ANKRD65, SPP1, DDIAS, CFAP97D1, CLU, NTMT1, PTPRF, PDIA4, ST6GALNAC6, NT5DC2, TPM2, B3GNT9, FRMPD3, JMJD4, LMAN2, RPS15, RPS28, DPP4, TCEA2, DLL1, NDUFAB1, RPL17, CX3CR1, TXNRD3, SEC14L3, CFAP184, SAMD3, RGR, DNAI2, NPB, SMIM22, ECI1, CERS4, PYCR2, STEAP3, MED30, THAP3, CFAP73, C16orf89, RPS7, GON7, TLR2, PUSL1, MS4A2, NOP53, NDUFC2, LILRB1, BLOC1S1, BEX2, PIERCE1, CMKLR1, SAMD9, JUN, RRAD, DCDC2B, PAFAH1B3, KCNQ3, MRPL41, ZNF703, JMJD8, LGALS3, TMEM223, GRIN3B, UQCRQ, ONECUT1, RPL26L1, DDX49, SEMA6D, RPL29, ITGB5, RPH3A, CRIP1, TRAPPC2B, CCDC74A, GBP5, AGPAT2, ATP5IF1, ATP6V0B, PTPRN2, SEC61B, BSG, PRMT1, ST18, REXO4, HOATZ, MRPL2, S100A2, NUP210L, ATP5ME, ARL6IP4, ARC, CTSF, CD300E, IDO1, FAM163A, GABRE, SLC26A8, ZBP1, LILRA5, TIAM2, MRPS31, VWA7, RPSA, CCL8, TREML4, NLRC4, OPRM1, PWWP2B, WDR54, CCN4, RNASEH2C, RFXANK, COX4I1, CRYL1, MZT1, CFAP90, NDUFS6, IFT20, ZIC3, CCDC74B, RPS27, STATH, MME, MMP13, PIH1D1, COXFA4, DGCR6, APBB1, MRPL55, CABCOCO1, IFI44L, CLDN23, MATN1, MRPL52, YIF1A, NPM2, EPSTI1, MICU3, NDUFB6, GSTA2, EFNA1, ODAD3, RPS10-NUDT3, IL2RA, SPMIP6, TSPAN15, FBXL15, DVL1, COX7B, RPS13, NME2, KEAP1, RPS8, GPX6, DYNLT2B, KLHDC9, DGKA, CCDC78, FAP, ACOD1, CXCR2, CCDC39, CMPK2, LAMB2, APOBEC3A, SLC12A1, CCDC34, PBX1, COL4A6, CCN1, ZNF428, LRRC23, RPL13, METRN, SURF2
